Paper: PMC13669344 (part 6 of 11)
Gene lists read by software from the paper's tables and supplementary files (Rummagene). Names were converted to human gene symbols, whatever the organism studied; row order is not kept.

Column: 41467_2026_76814_MOESM3_ESM.xlsx-A-PTB_scRNA_seq_signature_gen-Unnamed_13
Genes (803): A4GALT, ABCA4, ABCG1, ABHD17B, ABLIM2, ABLIM3, ACKR2, ACKR3, ACKR5, ACTN1, ADAM10, ADAM15, ADAM19, ADAM23, ADAM32, ADAMTS10, ADAMTS15, ADAMTS4, ADAMTS5, ADAMTS7, ADAMTS9, ADAMTSL3, ADCY4, ADD3, ADGRA1, ADGRA2, ADGRG3, ADGRL4, ADM, AFAP1L1, AFDN, AGFG2, AHDC1, AKAP12, ALDH1A2, ALPK3, ANGPTL2, ANKDD1A, ANKRD13B, ANKRD6, ANXA2, AP2A2, APOD, APOLD1, APP, ARAP3, ARHGAP17, ARHGAP23, ARHGAP27, ARHGAP29, ARHGEF10, ARHGEF15, ARHGEF37, ARHGEF7, ARK2C, ARL15, ARL4A, ARRB1, ART4, ARVCF, ASAP1, ASAP2, AVPR2, AZIN2, BACE2, BCAR1, BCHE, BCL6B, BCL7C, BCR, BHMT2, BMERB1, BMX, BNC1, BRSK1, BTBD3, C17orf67, C2CD4B, C3orf52, C6orf141, C8orf58, CALCRL, CALD1, CAMKK2, CAMSAP2, CARD10, CARHSP1, CASKIN2, CATSPERB, CAV2, CAVIN1, CAVIN2, CCDC102B, CCDC136, CCDC188, CCDC71L, CCL14, CCL16, CCL21, CCM2L, CCN1, CCNE2, CCNL2, CD151, CD200, CD34, CD36, CD9, CDC25B, CDC42EP2, CDC42EP5, CDCP2, CDH22, CDH5, CDK17, CDK2AP1, CEACAM1, CELSR1, CEMIP2, CEP68, CETP, CFAP54, CFI, CHD7, CHRDL1, CHRNA7, CHST12, CHST15, CHST7, CLCA1, CLDN5, CLEC1A, CLU, CNKSR3, CNN3, CNTNAP1, COL18A1, COL22A1, COL23A1, COL4A1, COL4A2, COL4A5, COLEC12, CPEB2, CPNE8, CPT1C, CRIM1, CRIP2, CRYBB3, CSGALNACT1, CTHRC1, CTIF, CTNNAL1, CTNND1, CTTNBP2, CYB5R3, CYTL1, DAB2IP, DBN1, DCHS1, DENND2A, DEPP1, DHODH, DIPK2B, DKK3, DLGAP2, DLGAP4, DLK2, DLL4, DMTF1, DMTN, DMWD, DNAJB5, DNAJC18, DNMBP, DOC2B, DOCK1, DOCK5, DOCK6, DOCK9, DPYSL3, DSP, DST, DTX1, DTX4, DUSP5, DUSP6, DYNC1I1, DYSF, EBF1, ECE1, ECSCR, EDNRB, EFCC1, EFEMP1, EFNA1, EFNA5, EFNB2, EGFL7, EGLN3, EHD2, ELK3, ELN, EMID1, EMILIN1, EMP1, ENG, EPB41L2, EPB41L4A, EPHA2, EPHB1, EPHB2, EPHB4, ERC2, ERG, ETS1, EVC2, EXOC3L1, EYA1, F2R, F2RL3, F7, F8, FABP4, FABP5, FAM171A1, FAM171B, FAM174B, FAM43A, FAM89A, FBLIM1, FBLN7, FBXL7, FBXO28, FGD5, FHL2, FHL3, FIGNL2, FKBP10, FLI1, FLNB, FLNC, FLRT2, FLT4, FOXC2, FRMD4B, FRMD6, FSCN1, FXYD6, FZD10, FZD4, FZD6, GABBR1, GABRE, GAD1, GALNT1, GALNT18, GAREM2, GAS6, GCNT2, GDF10, GDPD5, GFOD2, GIMAP4, GIMAP7, GIMAP8, GIT1, GJA1, GJC2, GLIS3, GLP1R, GLT8D2, GNA14, GNG11, GNG12, GOLGA8M, GP1BB, GPM6A, GPR146, GPR161, GPRC5B, GPSM1, GRB10, GRPEL2, GUK1, GYPC, HAPLN3, HDAC7, HDGFL3, HECW2, HES1, HES4, HHEX, HIC1, HID1, HIF3A, HMBOX1, HOMER3, HOXA9, HOXB3, HOXB4, HOXD3, HOXD4, HOXD8, HOXD9, HPSE, HRCT1, HS3ST1, HSD17B2, HSPA12B, HSPA6, HSPB1, HSPG2, HTR6, HTRA1, HYAL2, ICA1, ID1, ID3, IFITM3, IFT43, IGF1, IGF1R, IGFBP4, IGFBP7, IGSF3, IL7, INTS8, IPO11, ITGA1, ITGA2, ITGA5, ITGA6, ITGA9, ITGB3, ITGB4, ITIH3, ITPRIP, JAG1, JCAD, JUP, KALRN, KANK2, KANK3, KAT2A, KBTBD11, KCNIP1, KCTD17, KDR, KIAA1671, KIF26A, KIF3C, KLF2, KLF6, KLHL14, KLHL3, KLHL4, KLKB1, KRABD1, KRT222, KRTAP10-1, KRTAP10-2, KRTAP12-1, KRTAP12-2, KRTAP12-4, KRTAP22-1, LAMA4, LAMB1, LAMB2, LAMC1, LAYN, LCN1, LDB2, LGI2, LHFPL6, LIMK2, LMBR1, LMNA, LMO2, LOX, LRATD1, LRCH2, LRCOL1, LRP5, LRRC1, LRRC32, LRRC8A, LRRN2, LUZP1, LY6H, LYPD5, LYPD6, LYVE1, MAF, MAFF, MAGI1, MAN1A1, MAP1B, MAP3K11, MAP4K2, MAP4K4, MAP4K5, MARCKS, MARCKSL1, MCF2L, MDFI, MDK, MEGF6, MEIS2, MEX3B, MFAP2, MGAT4C, MGP, MGST2, MICAL3, MID1, MID2, MMP14, MMP16, MMP17, MMP2, MMP20, MMRN1, MMS19, MPDZ, MPP7, MPRIP, MRC1, MTSS2, MTUS1, MUC3A, MYC, MYCN, MYCT1, MYH10, MYO15B, MYO18A, MYZAP, N4BP3, NARF, NAV1, NCAM1, NCKAP1, NDRG1, NDRG2, NDST3, NECTIN3, NEK3, NFAT5, NFATC1, NFIB, NHSL3, NID1, NINL, NMNAT2, NNMT, NOL4L, NOTCH1, NOVA2, NPR1, NR2F1, NR2F2, NR5A2, NREP, NRP2, NT5E, NTN1, NTS, NXN, OAF, OLFM1, OLFML2A, OPTN, OR10A3, OR4F6, OSBP2, OSBPL5, P4HA3, PAEP, PALD1, PALM, PAM, PARD6G, PARP11, PARVA, PARVB, PCBP4, PCCA, PCDH12, PCDH17, PCDHA8, PCDHGA10, PCLO, PCSK6, PCYOX1L, PDE1A, PDE2A, PDE7B, PDGFA, PDLIM1, PDPN, PEAR1, PECAM1, PGF, PGM5, PHF24, PHLDA1, PHLDB2, PIEZO1, PIEZO2, PIK3C2B, PIK3C2G, PIK3R3, PILRB, PIM3, PKD1L3, PKN3, PLA2G4C, PLA2R1, PLAT, PLCB4, PLCG1, PLD1, PLEC, PLEKHG3, PLEKHG5, PLEKHO2, PLIN4, PLIN5, PLSCR3, PLSCR4, PLXNA4, PLXND1, PNP, PODXL, POF1B, POLR2H, PPFIBP1, PPM1F, PPP1R16B, PPT2, PRDM8, PREX2, PRKAR1B, PRKCZ, PRKD2, PRKG1, PROCR, PROX1, PRR5, PRR5L, PRRG1, PRSS23, PRXL2A, PTK2, PTMS, PTPN14, PTPN3, PTPRB, PTPRE, PTPRM, PTX3, PVR, PXDN, PXN, RAB11A, RAB11FIP3, RAB11FIP5, RAB3IL1, RAI14, RALGAPA2, RALGDS, RAMP2, RAPGEF5, RASGRP3, RASIP1, RASSF9, RBFOX2, RBP1, RCAN1, RECK, REEP1, RELN, REP15, RET, REXO2, RGL2, RGS17, RGS3, RHOB, RHOC, RHOJ, RIMKLB, RIPOR1, RNF144A, RNF152, ROBO3, ROBO4, ROCK2, RPGR, RSPH4A, RTKN, S100A16, S1PR1, SAMD14, SASH1, SCARA3, SCARF1, SCG3, SCN1B, SCN3A, SCN3B, SCN9A, SCRN1, SCUBE3, SEC14L2, SELENON, SELENOP, SELENOW, SEMA3A, SEMA3D, SEMA4C, SEMA6A, SEMA6C, SEPTIN10, SEPTIN5, SERPINH1, SFRP1, SGIP1, SH2B3, SH2D3C, SH3BP2, SH3GL1, SH3RF3, SH3TC1, SHANK3, SHC1, SHC2, SHE, SIN3B, SIRAL2, SIRPA, SLC22A23, SLC26A5, SLC27A3, SLC35E4, SLC35G2, SLC38A1, SLC38A2, SLC38A4, SLC41A1, SLC45A3, SLC5A4, SLURP2, SMAD1, SMAD9, SMAGP, SMOC1, SMTN, SMYD2, SNAI2, SNCA, SNCAIP, SNCB, SNCG, SNRK, SNTB2, SNTG2, SOCS3, SOX18, SOX4, SP6, SPHK1, SPNS2, SPRY1, SPSB1, SPSB4, SPTBN1, SRPX, SSH1, ST6GALNAC3, ST8SIA1, STAB1, STAB2, STARD8, STK32B, STON2, STOX2, STX2, SULF2, SULT1C4, SV2B, SVIL, SYNGAP1, SYNM, SYNPO, SYPL1, TAL1, TANC1, TAOK2, TBC1D15, TBC1D19, TBX1, TC2N, TCF4, TCFL5, TDRP, TEAD2, TEAD4, TECPR1, TEK, TFF3, TFPI, TGFB1I1, TGFB3, TGFBR2, TGFBR3, TGM2, TGM7, THBD, THBS1, THSD1, THSD4, THSD7A, TIE1, TIMP1, TIMP3, TINAGL1, TIPE1, TIPE3, TJP1, TLE1, TLE7, TLL1, TM4SF1, TM4SF18, TMEM140, TMEM196, TMEM204, TMEM255B, TMEM44, TMOD2, TMTC1, TNFRSF11A, TNS2, TNXB, TOMM6, TP53I11, TPM2, TPM4, TRIM45, TRIM54, TRIOBP, TRMT9B, TRPC6, TSHZ2, TSKU, TSPAN11, TSPAN15, TSPAN18, TSPAN5, TSPAN7, TSPAN9, TSPEAR, TTC28, TTYH3, TUBB6, TXNL4B, UACA, UBTD1, UHRF2, UNC5A, UNC5B, USHBP1, USP31, UTRN, VAV3, VIM, VIP, VLDLR, VSTM4, VWF, WDR90, WFS1, WSCD1, WWTR1, YBX3, YES1, ZBTB46, ZDHHC14, ZDHHC17, ZFHX4, ZFPM2, ZNF385D, ZNF423, ZNF454, ZNF467, ZNF488, ZNF492, ZNF521, ZNF662, ZP2, ZSWIM8

Column: 41467_2026_76814_MOESM3_ESM.xlsx-A-PTB_scRNA_seq_signature_gen-Unnamed_14
Genes (440): ABCA2, ABCA7, ABHD15, ACTC1, ADA, ADAM19, ADGRG5, AJAP1, AKNA, ALOX5AP, ANTXR2, AP1S3, APBB1IP, APEX1, APP, ARHGAP27, ARHGAP4, ARID3A, ARK2N, ARL5C, ARPP21, ASIP, ASPNAT, ATG101, ATP13A2, ATP2A3, AZIN2, B4GALT1, BAHCC1, BCL11A, BCL7A, BID, BLK, BLNK, BTAF1, BTG2, BTK, C12orf75, C17orf113, CA8, CADM4, CARD11, CBFA2T3, CBX6, CCDC152, CCDC183, CCDC186, CCDC50, CCDC88A, CCDC88B, CCR2, CCR3, CD180, CD2AP, CD300A, CD300LB, CD36, CD37, CD4, CD74, CDC14A, CDCA7L, CDK5R1, CDKN2D, CDYL, CERS6, CGAS, CHAF1A, CHML, CIB2, CIITA, CLCN5, CLEC4C, CLIC3, CLN8, CNP, CNPY3, COBLL1, COL24A1, COL26A1, COMMD6, CORO1A, CORO1C, CSF2RA, CSF2RB, CTNS, CTSC, CTSZ, CUX2, CXCR3, CXCR4, CXXC5, CYB561A3, CYBA, CYBB, CYFIP2, CYP46A1, CYSLTR1, CYTH4, DACH1, DBNL, DCK, DDIT4, DENND4B, DERL3, DHTKD1, DNAJC4, DNASE1L3, DRD4, DSN1, DUSP5, DUSP7, EPHA2, EPHB1, ERCC1, ERN1, ERP29, ETV6, FAM177B, FAM221B, FBRSL1, FCER1A, FCHSD2, FERMT3, FGD2, FLNB, FLT3, FMNL3, FUT7, FZD3, GABRR2, GAPT, GAS6, GEMIN7, GGA2, GHRL, GLIPR1, GLT1D1, GNA15, GNG7, GPATCH11, GPR183, GRAMD1B, GRK2, GRN, GZMB, HERPUD1, HIGD1A, HMHB1, HMSD, HRH2, HS3ST3B1, HSPA1A, HSPA1B, HYOU1, IDH3A, IFNAR2, IFNLR1, IGFLR1, IKZF1, IL10RA, IL16, IL3RA, INPP4A, INSM1, INTS6, IQSEC1, IRF2BP2, IRF4, IRF7, IRF8, ITCH, ITM2C, ITPR2, JAML, KCNA5, KCNG2, KCNH8, KCNK10, KCNK17, KCTD5, KDM4B, KLHDC4, KLHL33, KLRF2, KPTN, KRT5, LAIR1, LAMP5, LAPTM5, LCN12, LCNL1, LCP1, LHFPL2, LILRA4, LIMD1, LRP8, LRRC26, LRRK1, LSP1, LTB, LTK, LY9, LYN, MAN2B1, MAP1A, MAP2K6, MAP4K1, MAPKAPK2, MAPKAPK3, MAST3, MCC, MCOLN2, MDFIC, MDM4, MED12L, MEF2C, MICAL1, MIF4GD, MMP11, MPEG1, MS4A6A, MT-ND6, MTMR1, MYB, MYBL2, MYCL, MYD88, MZB1, NADK, NECTIN1, NEURL1, NFX1, NIBAN3, NIN, NLRP7, NME8, NPC1, NUCB2, NUDT1, NUDT17, NUDT22, NUP210, OAZ1, OFD1, OGT, OPN3, OR2C3, OR2T8, OR8I2, P2RX1, P2RY14, P2RY6, PACSIN1, PAFAH2, PAG1, PALD1, PAPLN, PARP10, PARVG, PAXX, PBX2, PFKFB2, PFN1, PHACTR1, PHEX, PI4KA, PIK3AP1, PIK3CD, PIK3CG, PLAC8, PLD4, PLEK, PLP2, PLXNA4, PNRC1, POLB, PPM1J, PPM1K, PPP1R14B, PPP6R1, PRKCB, PRKCD, PRMT2IP, PRMT7, PROC, PTBP3, PTCRA, PTGDS, PTGES3L, PTP4A3, PTPRE, PTPRS, RABGAP1L, RAC2, RAP1GAP2, RAP1GDS1, RASD1, RASGRP2, RASSF2, RECQL5, RELT, REPIN1, RGS7, RIMS3, RIPOR1, RIPOR2, RMC1, RNASE6, RUBCN, RUBCNL, RUFY4, RUNX2, SAMHD1, SCAMP5, SCN9A, SCRN1, SCT, SCYL3, SDK2, SEC61B, SEL1L3, SELL, SELPLG, SEMA7A, SEPTIN1, SEPTIN6, SEPTIN9, SERPINF1, SETBP1, SETX, SFT2D2, SH2B3, SH2D3C, SH3KBP1, SH3TC1, SHD, SLA2, SLC12A3, SLC15A4, SLC20A1, SLC2A1, SLC2A6, SLC32A1, SLC35F3, SLC35H1, SLC38A1, SLC41A2, SLC44A2, SLC4A3, SLC7A11, SLC7A5, SLC7A6, SLC9A7, SLITRK5, SMC6, SMIM5, SMOC1, SMPD3, SNX20, SOCS1, SPCS1, SPIB, SPNS3, SRD5A1, ST14, ST3GAL2, ST3GAL4, ST6GALNAC4, STAMBPL1, STK11IP, STRBP, SULF2, SUSD1, SYCP2L, SYK, TARBP1, TATDN3, TBC1D8, TCF4, TCL1A, TCL1B, TDRD1, TEP1, TEX2, TGFBI, THBD, THEMIS2, TIFAB, TLR10, TLR7, TLR9, TMEM210, TMEM8B, TNFRSF21, TP53I13, TPM2, TRAF4, TREML2, TRPM2, TSPAN13, TTC24, TTC39A, TTC7A, TTYH2, TXNL4A, TYROBP, UBE2J1, UBL7, UCK2, UCP2, UGCG, ULK1, UNC93B1, USF2, USP24, VAMP8, VASH2, VEGFB, VIPR2, WDFY2, WDFY4, WDR49, WNT10A, YPEL5, ZBTB10, ZBTB18, ZBTB33, ZDHHC14, ZDHHC17, ZFAT, ZFP36, ZFP36L2, ZMIZ2, ZNF175, ZNF296, ZNF385C, ZNF556, ZNF589, ZNRF2

Column: 41467_2026_76814_MOESM3_ESM.xlsx-B-PTB_scRNA_myeloid_cells-B_Marker_genes_defining_macrophage_subclusters_identified_after_myeloid_cell_re-clustering
Genes (291): ACBD6, ADA2, AIF1, AKNA, ALDH3B1, ANKRD13D, ANKRD22, ANKRD44, AOAH, AP2A1, AP3S2, APOBEC3A, APRT, ARHGAP26, ARHGAP27, ARHGAP4, ARHGAP45, ASGR1, ASGR2, ATP1A1, ATP1B3, BET1L, BPTF, C19orf38, C5AR1, CALHM6, CASP5, CASP8, CCDC32, CCDC88B, CCR2, CD1D, CD300A, CD300E, CD300LB, CD93, CDC42EP2, CEBPD, CELF2, CFP, CIITA, CIMAP1B, CLEC10A, CLEC7A, CMTM7, CNPPD1, COPS9, CORO1A, COTL1, CPVL, CREB5, CSF1R, CSF3R, CST3, CTLA4, CX3CR1, CYP4B1, DICER1, DOCK2, DPYD, DSE, DUSP1, DUSP6, DYSF, EGFL7, EGR3, EIF4E3, ELOVL5, EMILIN2, EPSTI1, ERI1, FASTK, FBRS, FBXO9, FCAR, FCGR3A, FFAR2, FGD2, FGL2, FMNL1, FOS, FPR1, FPR2, FYB1, GABBR1, GBP1, GBP5, GCH1, GDPD5, GIMAP4, GIMAP7, GIMAP8, GLT1D1, GPAT3, GPBAR1, GRK2, HBEGF, HCLS1, HES4, HSH2D, HSPA1A, HSPA6, HSPE1, HSPH1, IFI44, IFI44L, IFIT2, IFITM2, IFITM3, ILK, IPCEF1, IRF1, IRF7, ISG15, ISG20, ITGA4, JAK2, JAK3, JUNB, KCTD12, KLHL2, KMT5B, KPNA6, LAP3, LILRA1, LILRA2, LILRA5, LILRB1, LILRB2, LIMD2, LIPN, LMNB1, LMO2, LPAR6, LPCAT1, LRRK2, LSP1, LST1, LYN, MAFB, MAP3K7CL, MCL1, MDM4, MED13, MEFV, MGAM, MIEN1, MPEG1, MS4A6A, MUC1, MX2, MXD1, MXRA7, MYD88, NAMPT, NCBP3, NDUFS6, NEDD4L, NETO2, NEURL1, NFE2, NFKBIZ, NIPA2, NLRP12, NLRP3, NMRAL1, NOD2, NR4A1, NRG1, PFKFB3, PID1, PLAAT4, PLAC8, PLCB1, PLEKHO1, POLD4, POU2F2, PPA2, PPIF, PPP1CB, PPP1R15A, PPP4R1, PPP4R3A, PRKAR2A, PRKCB, PRMT2IP, PRPF38B, PSMB9, PSMD4, PTPRE, RAB24, RAB3D, RABAC1, RAD21, RAP1GAP2, RAPGEF2, RASGRP2, RBX1, RCC2, RCSD1, RFT1, RGS2, RHOB, RIPOR2, RMND5A, RNASE2, RNF149, RNF167, RNPS1, RPN2, RSAD2, RSRC2, S100A12, S100A8, S100A9, S100Z, SAFB2, SAMHD1, SAP30, SAT1, SCO2, SECTM1, SELL, SEPTIN9, SERPINB9, SFMBT2, SH3GLB2, SH3TC1, SKI, SKIL, SLC25A37, SLC2A9, SLC34A2, SLC8A1, SLFN5, SMAD3, SMG5, SOCS3, SPTLC2, SPTSSA, SRGN, SRP19, SSH2, ST8SIA4, STAB1, STAT2, STK17B, SYNE3, TAF12, TAP1, TCIRG1, TESC, TGFBI, THBS1, THEMIS2, TIMM13, TLR2, TMEM141, TMEM154, TMEM170B, TMEM175, TMEM183A, TMEM205, TNFRSF1B, TNFSF10, TP53, TRAF3IP3, TRIM22, TRIM27, TRPC4AP, TUT7, TYMP, UBE2R2, VAMP5, VCAN, VENTX, VMP1, VPS39, VSIR, WDR45B, WFDC2, WSB1, XAF1, ZBP1, ZBTB16, ZC3H4, ZEB2, ZFP36, ZFP36L1, ZNF331, ZNF467

Column: 41467_2026_76814_MOESM3_ESM.xlsx-B-PTB_scRNA_myeloid_cells-Unnamed_1
Genes (915): A2M, ABCA1, ABCC5, ABCG1, ABHD12, ABHD5, ABHD6, ABL1, ABLIM3, ABR, ACAA2, ACCS, ACE, ACOT11, ACOT13, ACP5, ACSM5, ACY1, ADA2, ADAM9, ADAT2, ADCK2, ADCY3, ADH5, ADI1, ADIPOR1, ADORA3, AGGF1, AGPAT4, AIG1, AKIP1, AKR1A1, AKR1B1, ALCAM, ALDH1A1, ALDH6A1, ALDH7A1, ALDH9A1, ALK, ALOX15B, AMDHD1, AMDHD2, AMFR, ANAPC4, ANAPC7, ANG, ANGEL1, ANKH, ANKRD9, ANOS1, AP1B1, AP1S2, AP2A2, AP3S2, APH1B, APOC1, APOC2, APOC4, APOE, APPBP2, APPL2, AQP4, AREG, ARFGAP1, ARHGAP35, ARHGAP8, ARHGEF18, ARHGEF40, ARL4C, ARMC9, ARMCX1, ARPIN, ARRDC2, ARRDC3, ARSB, ASAH1, ATG16L2, ATG4C, ATG7, ATP1B3, ATP5IF1, ATP6AP1, ATP6V0A1, ATP6V0C, ATP6V0D2, ATP6V1C1, AVPI1, AXL, AZI2, B3GALNT1, B3GNT2, B3GNT7, B3GNT8, BAIAP2, BASP1, BBS2, BBS5, BCAP31, BCAT2, BCL2L1, BCL2L11, BCS1L, BDH2, BEAN1, BEX4, BICRA, BIRC7, BLMH, BLOC1S2, BLVRB, BMF, BMP2K, BRI3, BRWD1, C1QA, C1QB, C1QC, C1orf21, C2, C5AR1, CABLES1, CABP4, CALCOCO1, CALM3, CALU, CANX, CAPG, CAPN3, CAPN7, CASP9, CBX7, CC2D1B, CCDC107, CCDC171, CCDC66, CCDC9B, CCL18, CCNG2, CCRL2, CCSAP, CD163, CD180, CD22, CD36, CD63, CD68, CD72, CD81, CD84, CDAN1, CDCA7L, CDS2, CEBPA, CEBPD, CELF6, CEMIP2, CENPP, CERS2, CERT1, CFAP410, CFD, CFL2, CGRRF1, CHCHD10, CHID1, CHIT1, CHKA, CHLSN, CHML, CHMP1B, CHPT1, CHRNA1, CHST13, CIROZ, CISD2, CLIC2, CLIP4, CLN6, CMBL, CMKLR1, CNNM3, CNRIP1, COA5, COLEC12, COQ2, CPEB2, CPLANE1, CPM, CPNE2, CPT2, CPVL, CREBL2, CREG1, CREM, CRYBB1, CRYL1, CRYZ, CTDSPL, CTSA, CTSB, CTSC, CTSD, CTSF, CTSL, CTSZ, CTTNBP2NL, CUEDC1, CXCL2, CXCR4, CXXC5, CYB561A3, CYB5R1, CYBRD1, CYFIP1, CYP27A1, CYP2U1, CYP4V2, CYSTM1, D2HGDH, DAB2, DAP, DAPK1, DBP, DCAF6, DCAF7, DCBLD1, DDHD1, DDI2, DDRGK1, DENND2D, DENND4C, DENND6A, DEPTOR, DEXI, DHDH, DHRS3, DHRS9, DIS3L, DISP1, DMXL1, DNAJC25, DNAJC27, DNAJC5B, DNASE1L1, DNASE2, DNPH1, DOC2A, DOCK4, DOP1B, DPEP2, DPP7, DPP9, DSC2, DST, DTNB, DUSP16, DYRK1B, DYRK4, E4F1, ECH1, ECHDC3, EDEM3, EEPD1, EFCAB13, EHBP1, EHHADH, EIF2AK4, ELL2, EMC3, ENC1, ENOSF1, ENPP2, ENTPD6, ENTR1, EPAS1, EPB41L2, EPHX1, EPM2A, ERN1, ERRFI1, EVA1B, EXT2, EYA2, FABP3, FAH, FAM174B, FAM177A1, FAM20C, FAM234A, FAM50B, FARP1, FBXO34, FCGRT, FCHO2, FECH, FERRY3, FEZ2, FGD6, FGFR1OP2, FGGY, FHIT, FLCN, FMN1, FNIP2, FOLR2, FOXO1, FOXO3, FRK, FRMD4A, FRRS1, FTL, FUCA1, FUCA2, FXYD6, GAA, GADD45G, GAL3ST4, GALC, GALE, GALNT1, GALNT11, GATM, GCLC, GDAP1, GDE1, GFM2, GGA1, GGA2, GGCT, GHDC, GIPC1, GLA, GLB1, GLCE, GLMP, GLUL, GM2A, GNB4, GNG7, GNPDA1, GNPTG, GNS, GOLPH3L, GPNMB, GPR137B, GPR150, GPR34, GPRC5B, GPX3, GRAMD4, GREB1, GRK4, GRN, GSDMA, GSDME, GTF2IRD1, GTSF1, GUSB, HAAO, HAGHL, HAMP, HAVCR2, HDAC2, HDHD2, HECTD3, HECTD4, HEXA, HEXB, HGSNAT, HIF1A, HMOX1, HOMER3, HOPX, HORMAD1, HP1BP3, HPS4, HPSE, HS2ST1, HS3ST1, HS3ST2, HS6ST1, HSBP1L1, HSD17B14, HSD17B4, HSF4, HTRA4, ICA1, ID3, IDH1, IDNK, IER5L, IFI27, IFITM10, IFRD1, IFT54, IGSF6, IL2RA, INF2, INPP5A, INVS, IP6K2, IPO13, IQGAP2, ITGA6, ITGAD, ITGAV, ITSN1, JMJD4, JPT1, KCNAB2, KCNJ5, KCNMA1, KCTD3, KIAA2013, KIF16B, KIF27, KLF11, KLHDC2, KLHDC8B, KLHL12, KLHL24, KLHL6, KLRG1, KMO, KMT5C, KNOP1, LAMP1, LAMP2, LAPTM5, LEO1, LGALS1, LGALS3, LGALSL, LGMN, LHFPL2, LIN52, LINS1, LIPA, LPAR5, LPCAT3, LRMDA, LRP11, LRPAP1, LRRC39, LUC7L, LURAP1, LXN, LY86, LY9, LY96, LZTS2, MAEA, MAF, MAGED2, MAN1A1, MAN1C1, MAN2A2, MANBA, MARCKS, MBNL2, MBOAT1, MCFD2, MCOLN1, MEGF6, MERTK, METTL22, MFAP5, MFHAS1, MFSD1, MGAT1, MGAT4A, MGAT5, MGLL, MICAL1, MID1IP1, MINDY3, MITF, MLH3, MMADHC, MMD, MMP19, MNMIP1, MOCS2, MPC2, MPHOSPH6, MPND, MPP1, MRC2, MRI1, MRO, MROH7, MRS2, MS4A4A, MS4A6A, MS4A7, MSR1, MSRB2, MTCH2, MTX2, MUC20, MXD4, MYO10, MYO1D, MYO5A, MYO9B, MZF1, NAA20, NABP1, NADK2, NAGK, NAGLU, NARS2, NBPF1, NCEH1, NECAP1, NENF, NEU1, NEU3, NFAM1, NFIA, NHSL1, NKX2-1, NME4, NMRK1, NPC2, NPL, NR3C1, NR3C2, NR4A2, NR4A3, NRP2, NSF, NT5DC1, NTAN1, NUCB2, OCRL, OLR1, ORMDL1, OSBPL1A, OSBPL3, OSGIN2, OSM, P2RY12, PAAF1, PABPC4, PACS2, PADI2, PAQR3, PAQR8, PARVG, PCBD1, PCED1B, PCM1, PCTP, PDE3B, PDE6B, PDE6G, PDE8A, PDGFC, PDK4, PDZD11, PEBP1, PELI1, PER3, PEX11G, PFKFB2, PGPEP1, PHACTR1, PHKA1, PI4K2A, PI4KA, PICK1, PIGH, PIK3IP1, PIK3R2, PIR, PITHD1, PKD2L1, PKP2, PLA2G15, PLA2G7, PLBD2, PLD1, PLD3, PLEKHA1, PLEKHA2, PLEKHF2, PLEKHM2, PLIN2, PLPP3, PLXNA1, PLXNA3, PLXNC1, PMP22, PNPLA3, PNPLA7, POLR2L, POLR3E, PON2, PPDPF, PPFIBP2, PPM1A, PPM1L, PPP1R37, PPT1, PRADC1, PRCP, PRDX1, PRKACB, PRKCE, PRKN, PRNP, PRPF40B, PSAP, PSRC1, PTCH2, PTCRA, PTGER2, PTGER4, PTGR1, PTGR2, PXDC1, PYGL, QPCTL, QPRT, R3HCC1L, RAB20, RAB32, RAB38, RAB42, RAB5C, RAB7B, RAB9A, RABEP1, RABL6, RAD51AP1, RAD51B, RANBP10, RANBP3, RAP2B, RARRES1, RASGEF1B, RASGRP3, RASL10A, RASSF3, RASSF4, RBP1, RCC1, RDH10, RELL1, RENBP, RGS1, RGS12, RGS13, RHOBTB1, RHOU, RILPL1, RMDN3, RNASE1, RNASE6, RNF103, RNF130, RPA1, RRAGB, RRAGD, RREB1, RTN4R, RUBCNL, SAMD4A, SAMSN1, SAT1, SCARB1, SCARB2, SCCPDH, SCD, SCIN, SCPEP1, SDC3, SDCBP, SDS, SDSL, SEC14L1, SEC22B, SEL1L3, SELENOP, SEPHS2, SERAC1, SERINC2, SERINC5, SERPINF1, SERPINF2, SESN1, SETDB2, SFTPA1, SFTPC, SFXN2, SGK1, SGMS1, SGSH, SH3YL1, SHMT1, SIAE, SIGLEC8, SIRT1, SLAMF6, SLC11A2, SLC15A3, SLC16A6, SLC17A5, SLC18B1, SLC19A1, SLC19A2, SLC1A3, SLC22A15, SLC23A2, SLC25A35, SLC26A11, SLC27A1, SLC29A1, SLC29A3, SLC2A8, SLC2A9, SLC35D2, SLC35F5, SLC35F6, SLC36A1, SLC37A2, SLC37A4, SLC38A6, SLC38A7, SLC39A11, SLC40A1, SLC45A4, SLC46A1, SLC46A3, SLC47A1, SLC48A1, SLC49A4, SLC68A1, SLC7A8, SLC8B1, SLC9A7, SLCO2B1, SMPD1, SMPDL3A, SMS, SMYD4, SNAP29, SNCA, SNRNP25, SNRNP70, SNRPN, SNTB1, SNX1, SNX24, SNX29, SNX5, SOAT1, SOCS6, SORBS3, SORT1, SPIDR, SPIN1, SPIRE1, SPNS1, SPPL3, SPRY1, SPRY2, SPRYD4, SPTBN4, SPTLC3, SQSTM1, SRD5A3, SRGAP1, SRGAP3, ST14, STAM, STARD13, STARD3, STARD5, STAT4, STRADB, STRBP, STUB1, STX2, SUCNR1, SUMF1, SUMF2, SURF1, SV2B, SWAP70, SYS1, SYTL3, TANC2, TANGO2, TBC1D12, TBC1D16, TBC1D2, TBC1D7, TCN2, TDP2, TDRD10, TEC, TENT2, TESK1, TFCP2L1, TFRC, TGFA, TGFBRAP1, TGIF1, TIMP2, TLR4, TLR5, TM2D2, TM6SF1, TM7SF3, TMEM138, TMEM144, TMEM147, TMEM150A, TMEM181, TMEM184B, TMEM255A, TMEM255B, TMEM37, TMEM62, TMEM86A, TMEM94, TMIGD3, TMT1A, TMT1B, TNFAIP2, TNFRSF14, TNFRSF21, TNFSF8, TNS1, TOM1, TOM1L2, TOR2A, TP53INP1, TP53INP2, TPCN1, TPP1, TPPP, TPRA1, TPRG1, TRAK2, TRAM1, TRAPPC6B, TREM2, TREML1, TRIM14, TRIM32, TRIM47, TSPAN10, TSPAN4, TTC38, TTC7B, TTLL4, TTYH3, TULP4, UAP1L1, UBR5, UBXN2B, UCP2, UGCG, ULK2, UROD, USF2, USP9Y, VAT1, VCAM1, VEGFB, VNN1, VPS13A, VTI1B, VWA5A, WBP1L, WDR19, WDR6, WDR81, WDR91, WIPI1, WWP1, YOD1, ZBED3, ZBTB4, ZC2HC1A, ZC3H12C, ZC3H14, ZDHHC16, ZDHHC4, ZER1, ZFYVE26, ZKSCAN4, ZMAT1, ZNF124, ZNF134, ZNF140, ZNF141, ZNF189, ZNF268, ZNF331, ZNF358, ZNF428, ZNF503, ZNF552, ZNF561, ZNF589, ZNF627, ZNF821, ZNF85, ZSCAN18, ZYG11B, ZZEF1

Column: 41467_2026_76814_MOESM3_ESM.xlsx-B-PTB_scRNA_myeloid_cells-Unnamed_2
Genes (849): ABCA1, ABHD2, ABL2, ACAT2, ACO1, ACO2, ACOT11, ACOT7, ACP2, ACSL1, ACTN1, ACVR1B, ACVRL1, ADAM8, ADAMDEC1, ADAMTS14, ADAMTS2, ADCY3, ADD2, ADGRE2, ADM, ADO, ADORA2B, AFAP1, AFDN, AGAP3, AGRN, AGTRAP, AHNAK, AHNAK2, AIFM2, AK4, AKT1S1, ALAS1, ALDH9A1, ALDOC, ALOX15B, AMPD3, AMZ1, ANGPTL4, ANK2, ANKRD37, ANO6, ANPEP, ANXA1, ANXA11, ANXA2, ANXA4, APOBR, APOL2, APOL3, APOO, APP, AQP9, ARFGAP3, ARHGAP20, ARHGAP31, ARID5B, ARL10, ARL15, ARL4D, ARLN, ASAP1, ASAP2, ASPH, ASPHD1, ATF5, ATN1, ATP13A3, ATP1A4, ATP6AP2, ATP6V0D2, ATP6V1A, ATP6V1H, ATP9B, B4GALT1, B4GALT5, BAALC, BAG1, BASP1, BBC3, BCAT1, BCL2A1, BCL2L2, BCL6, BCL9L, BDH1, BEAN1, BGN, BHLHE40, BHLHE41, BID, BNIP3L, BSCL2, BTG1, C17orf58, C1RL, C1S, C1orf122, C1orf54, CA11, CA12, CA2, CABIN1, CAMP, CAPG, CARD19, CARMIL3, CASQ1, CAST, CAVIN1, CAVIN3, CBLN3, CBR3, CCDC102B, CCDC154, CCDC57, CCDC85B, CCDC93, CCL3, CCL4, CCL5, CCL7, CCL8, CCND1, CCND2, CCR1, CCR5, CCT3, CD109, CD274, CD276, CD300E, CD40, CD44, CD48, CD58, CD80, CD82, CD99, CDA, CDC42EP1, CDH23, CDK14, CDK18, CDS2, CDYL, CEBPB, CELSR1, CEP250, CERCAM, CERS5, CFAP96, CFB, CFLAR, CHI3L1, CHIT1, CHST11, CHST15, CKAP4, CLCN7, CLDN12, CLDN23, CLDN7, CLEC4D, CLEC4E, CLEC5A, CLEC6A, CLIP4, CLMN, CLPB, CLU, CMC4, CNBP, CNIH3, CNOT12, COL24A1, COL27A1, COL6A1, COL6A2, COL7A1, COL8A2, COL9A2, COLQ, COPRS, CORO1C, COX10, COX4I1, COXFA4L3, CP, CPD, CRABP2, CRIM1, CRISPLD2, CSDE1, CSF1, CSF2RB, CSGALNACT2, CSTB, CTDSP2, CTSB, CTSK, CTTN, CXCL8, CYB5A, CYP19A1, CYP1B1, CYP27B1, CYP4F22, CYTH4, CYTIP, DAXX, DCSTAMP, DDIT4, DDT, DEK, DENND5A, DENND6B, DEPDC1, DEPP1, DGKG, DGKH, DHCR24, DHRS13, DIXDC1, DKK2, DMXL2, DNAJC5B, DNM3, DOCK4, DOT1L, DPF3, DPP4, DRAM1, DUSP10, DUSP14, E2F1, EAF1, ECE1, ECM1, EDN1, EEA1, EEF1AKMT3, EFL1, EGLN1, EGLN3, EGR2, EID3, ELOVL7, EMILIN1, EMP1, ENO1, ENO2, ENTHD1, ENTPD7, EPOP, EPS8L1, ERO1A, EXOSC7, F3, FADS1, FADS2, FADS3, FAIM, FAIM2, FAM124A, FAM162A, FAM20C, FAM89B, FBP1, FBXW5, FCAR, FCGR2B, FDX1, FERMT3, FGD5, FGD6, FGFR1, FGR, FHAD1, FHOD1, FLNA, FLNB, FLT1, FMNL2, FN1, FNDC3B, FNIP2, FOSL2, FSD1L, FTH1, FXYD2, G0S2, GAL, GBE1, GBP1, GBP5, GCNT2, GEM, GFOD1, GGT5, GLRX3, GM2A, GNPTAB, GNS, GORAB, GPC4, GPD2, GPER1, GPI, GPNMB, GPR157, GPR68, GPR84, GRAMD1A, GRIP1, GRIPAP1, GSDME, GSN, GSTT2B, GTF2H3, GTF3A, GUCY1B1, GYS1, HCFC1R1, HDHD5, HEXB, HILPDA, HK2, HK3, HMG20B, HMGN5, HPGD, HRK, HS3ST3B1, HSD11B1, ICAM1, ICAM5, IDO1, IFNAR1, IGF2BP2, IGF2R, IGFBP2, IKBKE, IL17RA, IL18BP, IL1B, IL1R1, IL1R2, IL27RA, IL32, IL37, IL3RA, IL4I1, IMMT, INF2, INHBA, INSIG1, INSIG2, INTS6L, IRAK3, IRF2BPL, ITGA5, ITGAM, ITGAX, ITGB1BP1, ITGB2, ITGB3, ITGB7, ITPR1, JAG1, JUN, JUP, KCNN4, KCP, KCTD7, KDM1B, KDM3A, KDM5B, KEAP1, KEL, KHDRBS3, KIF13A, KIF1B, KIFC3, KLF9, KLHDC7B, KLK1, KMO, KYNU, LACTB, LAMB2, LAMB3, LAMC1, LCNL1, LGALS1, LGALS2, LHFPL2, LILRB4, LIMK1, LMO4, LMTK2, LONP1, LPAR4, LRCH1, LRP12, LRRC32, LRRC61, LRRC8A, LSS, LTBP3, LYZ, MADD, MAFF, MAPK13, MARCO, MAS1, MATK, MBD2, MCM4, MCOLN3, MCTP1, MDM2, MEGF6, METTL1, METTL9, MEX3B, MFGE8, MFHAS1, MFSD12, MGST1, MGST3, MICAL2, MICALL2, MIF, MIMS1, MINPP1, MITF, MKKS, MLLT6, MMP12, MMP14, MMP9, MNMIP1, MPND, MPZL1, MREG, MRTO4, MSANTD3, MSC, MST1, MT-ATP6, MT-ND4, MT-ND6, MT1E, MT1F, MT1G, MT1H, MT1X, MT2A, MTF1, MTFP1, MTHFD1, MTHFD2, MTRR, MXI1, MYBPH, MYC, MYEOV, MYLIP, MYO18A, MYO1C, MYO1E, MYO1G, MYOF, NAB2, NAGS, NAPB, NARF, NAV2, NCF2, NCK2, NCS1, NDP, NDRG1, NDST1, NDUFA1, NDUFB10, NDUFB5, NDUFB9, NECTIN2, NECTIN4, NEK10, NEK4, NEK6, NEURL3, NFKBIE, NIBAN2, NINJ1, NIPAL4, NKG7, NLRP2, NNMT, NOD2, NOL3, NOTCH3, NPC1, NPFFR1, NQO1, NR1H3, NRCAM, NRIP3, NRN1, NRP1, NRP2, NUMB, NUPR1, OAF, OPTN, OR5B21, ORM1, ORM2, OSBPL8, OXER1, P2RX7, P4HA1, P4HA2, PACSIN2, PALLD, PAPLN, PAPSS1, PARP6, PC, PCGF2, PCNX1, PCSK6, PDCD1LG2, PDE2A, PDGFA, PDIA6, PDK1, PDLIM4, PDLIM7, PDPN, PDSS1, PDXK, PDZD7, PEA15, PFKFB4, PFKP, PGAM1, PGBD5, PGD, PGK1, PGRMC2, PHC2, PHLDA2, PHLDB1, PHPT1, PI15, PIF1, PIK3AP1, PIK3CB, PIM1, PINLYP, PKD2, PKM, PLA2G4C, PLA2G7, PLAUR, PLD1, PLEKHF1, PLEKHG3, PLEKHO1, PLK3, PLOD2, PLP2, PLXNB2, PNCK, PNKD, PNRC1, POLD1, POLR2H, PPARGC1B, PPFIA4, PPIH, PPM1H, PPP1R1A, PPP3CC, PRDX1, PRDX2, PRELID3A, PRNP, PROCR, PRPF3, PRXL2A, PRXL2B, PSMC1, PSTPIP1, PTGDS, PTGES, PTK2, PTK2B, PTK6, PTPN1, PTPN12, PTPRE, PTPRF, PVALB, PXN, QPCT, RAB13, RAB34, RAB6B, RAC2, RAF1, RAI14, RALA, RAPGEF1, RASAL2, RASGRP1, RBM19, RBM38, RDX, RECQL4, RFTN1, RGCC, RGS20, RHOQ, RIPK2, RNF24, RRAS, RRP1, RSPH3, RTN1, RTN4RL2, S100A10, S100A6, S1PR2, SARDH, SBNO2, SCARF1, SCG3, SCPEP1, SDC2, SDC4, SDHA, SELENOM, SELENON, SEMA3C, SEMA4B, SEMA4D, SEMA6B, SERPINE1, SFXN1, SFXN3, SGK1, SH3BGRL3, SH3BP1, SH3BP5, SH3PXD2B, SH3RF3, SHOX2, SIGLEC10, SIGLEC15, SIK3, SIRPA, SLAMF1, SLAMF7, SLAMF8, SLAMF9, SLC11A1, SLC12A8, SLC16A3, SLC17A9, SLC1A4, SLC20A1, SLC25A29, SLC25A37, SLC26A11, SLC26A6, SLC27A3, SLC28A3, SLC2A1, SLC2A14, SLC2A3, SLC2A5, SLC2A6, SLC30A1, SLC31A1, SLC38A2, SLC39A11, SLC39A7, SLC39A8, SLC3A2, SLC41A2, SLC43A3, SLC49A3, SLC4A7, SLC5A3, SLC6A6, SLC6A8, SLC7A11, SLC9D1, SLCO4A1, SMAD6, SMIM3, SMIM38, SNTB1, SNX10, SNX20, SOAT1, SOD2, SOX4, SP140, SPARC, SPART, SPC24, SPHK1, SPINK1, SPINT1, SPON2, SPP1, SPR, SPSB1, SPTAN1, SQOR, SQSTM1, SRC, SRD5A1, SRGN, SRXN1, SSTR2, ST18, STAT1, STEAP3, STK10, STK24, STOM, STX3, STX4, SULF2, SULT1C2, SUN2, SUSD6, SYNGAP1, SYT11, TBC1D1, TBC1D22B, TBC1D9, TBX21, TBXA2R, TCIRG1, TCP11L1, TDRD3, TFEC, THBS3, TICAM1, TIFAB, TM4SF19, TMEM132A, TMEM140, TMEM165, TMEM171, TMEM38B, TMEM45A, TMEM51, TMEM71, TMEM91, TMPO, TMSB10, TNFAIP3, TNFAIP6, TNFAIP8, TNFRSF10A, TNFRSF12A, TNFRSF14, TNFRSF9, TNIK, TNIP1, TNIP2, TNNT1, TNS1, TNS3, TOMM40, TP53BP2, TP53I11, TPM4, TRAF2, TRIM24, TRIM56, TRIM69, TSC22D1, TSFM, TSKU, TSPAN3, TTC39B, TUBA4A, TUBGCP2, TUT7, TXLNB, TXNRD1, TYMS, UBALD2, UBC, UBE2J1, UBE2Z, UBTD1, UBTD2, UCK2, UNC13D, UPP1, UQCRC1, USP12, USP2, VAC14, VCL, VDAC1, VDAC2, VEGFA, VIM, VMA22, VPS37C, WDFY1, WDR86, XPNPEP1, YPEL4, YWHAG, ZBTB17, ZBTB7A, ZC3H12A, ZC3H12C, ZCCHC2, ZDHHC20, ZFYVE16, ZFYVE28, ZMIZ1, ZMYND8, ZNF281, ZNF316, ZNF318, ZNF385A, ZNF471, ZNF664, ZNF697, ZNF804A, ZNF841, ZNRF2, ZSWIM4
